Paper: PMC10359537
Gene lists read by software from the paper's tables and supplementary files (Rummagene). Names were converted to human gene symbols, whatever the organism studied; row order is not kept.

Column: ard-2022-223625supp009.xlsx-Sheet1-symbol
Genes (841): A2M, A4GALT, ABI3BP, ACAA2, ACAN, ACE, ACLY, ACTN1, ACTN4, ACTR2, ACTR3, ADA, ADAM10, ADAM12, ADAM15, ADAM9, ADAMTS1, ADAMTS4, ADAMTS5, ADAMTS7, ADAMTSL1, ADH5, ADM, ADSS2, AEBP1, AFP, AGA, AGRN, AGT, AHNAK, AHNAK2, AHSG, AK1, AK2, AKAP12, AKR1A1, AKR1B1, AKR1C1, AKR1C2, AKR1C3, ALAD, ALB, ALCAM, ALDOA, AMBP, ANG, ANGPTL2, ANPEP, ANTXR1, ANXA1, ANXA2, ANXA5, ANXA7, APEH, APOA1, APOA2, APOE, APOH, APP, ARCN1, ARG1, ARHGAP1, ARHGDIA, ARPC1B, ARPC2, ARPC3, ARPC4, ARPC4-TTLL3, ARSA, ARSB, ASAH1, ASB2, ASL, ATOX1, ATP5F1B, ATP6AP1, ATRN, AXL, AZGP1, B2M, B3GNT9, B4GALT1, B4GAT1, BAG3, BASP1, BCAT1, BGN, BKGD, BLMH, BLVRB, BMP1, BST1, BTD, C1QTNF1, C1QTNF5, C1R, C1S, C2, C3, CA12, CADM1, CALD1, CALM1, CALM2, CALML5, CALR, CALU, CANT1, CAP1, CAPG, CAPNS1, CAPZA1, CAPZB, CASP14, CAST, CAT, CAV1, CBR1, CCBE1, CCDC80, CCL2, CCL5, CCL8, CCN1, CCN2, CCN5, CD109, CD14, CD151, CD248, CD276, CD44, CD55, CD59, CD63, CD81, CDH11, CDH13, CDH2, CDON, CDV3, CEMIP, CFB, CFD, CFH, CFI, CFL1, CFL2, CHI3L1, CHI3L2, CHID1, CHST14, CHST3, CKB, CLEC11A, CLEC3B, CLIC1, CLIC4, CLMP, CLN5, CLSTN1, CLTA, CLU, CMPK1, CNBP, COL12A1, COL14A1, COL16A1, COL18A1, COL1A1, COL1A2, COL2A1, COL3A1, COL4A1, COL4A2, COL5A1, COL5A2, COL5A3, COL6A1, COL6A2, COL6A3, COLEC12, COMP, CORO1C, COTL1, COX6B1, CP, CPA4, CPB2, CPE, CPQ, CPXM2, CREG1, CRIM1, CRK, CRLF1, CRTAP, CRYAB, CRYZ, CSF1, CSF3, CSPG4, CSRP1, CST3, CSTA, CSTB, CTBS, CTHRC1, CTSA, CTSB, CTSC, CTSD, CTSF, CTSK, CTSL, CTSO, CTSS, CTSZ, CTTN, CUTA, CXCL1, CXCL10, CXCL2, CXCL3, CXCL5, CXCL6, CXCL8, CYCS, DAG1, DBI, DCBLD2, DCD, DCN, DDAH1, DDAH2, DDB1, DKK1, DKK3, DLD, DNASE2, DNPEP, DPP3, DPP4, DPP7, DPT, DPYSL2, DSC1, DSG1, DSP, DSTN, ECI1, ECM1, EEF1G, EEF2, EFEMP1, EFEMP2, EFHD2, EFNA5, EFNB1, ELN, EMILIN1, EMILIN2, ENG, ENO1, ENOPH1, ENPP2, EPDR1, ERAP1, ERO1A, ERP29, EXT1, EXT2, EXTL2, EZR, F5, FABP3, FABP5, FAHD1, FAM20A, FAM20C, FAM3C, FAP, FASN, FAT1, FBLN1, FBLN2, FBLN5, FBN1, FGL2, FH, FHL1, FHL2, FKBP10, FKBP1A, FKBP7, FKBP9, FLG, FLG2, FLNA, FLNB, FLNC, FLRT2, FMOD, FN1, FNDC1, FSCN1, FST, FSTL1, FTH1, FTL, FUCA1, FUCA2, G6PD, GAA, GAB2, GALM, GALNS, GALNT1, GALNT10, GALNT16, GALNT2, GALNT5, GALNT7, GANAB, GAPDH, GAS6, GBE1, GC, GCNT1, GDF15, GDI1, GDI2, GFRA1, GGCT, GGH, GLB1, GLO1, GLOD4, GLRX, GLUD1, GLUL, GM2A, GNPDA1, GNPTG, GNS, GOLM1, GOT1, GOT2, GPC1, GPC6, GPI, GPNMB, GPX3, GRB2, GREM1, GRN, GSDMA, GSN, GSR, GSS, GSTM3, GSTO1, GSTP1, GYG1, H4C9, HADH, HAPLN1, HAPLN3, HBA1, HBB, HBD, HEBP1, HEBP2, HEXA, HEXB, HGF, HIBADH, HMCN1, HNRNPA2B1, HNRNPK, HP, HPX, HRG, HRNR, HSBP1, HSPA13, HSPA4, HSPA5, HSPA8, HSPB1, HSPD1, HSPE1, HSPG2, HTRA1, ICAM1, IDH1, IDS, IFI30, IGF2, IGF2R, IGFBP3, IGFBP4, IGFBP5, IGFBP6, IGFBP7, IL1B, IL1RN, IL4I1, IL6, IL6ST, INHBA, IQGAP1, ISG15, ISLR, ITGB1, ITGBL1, ITIH1, ITIH2, ITIH3, ITIH4, ITM2B, JAG1, JAM3, JUP, KIRREL1, KLKB1, KPRP, KRT1, KRT10, KRT13, KRT14, KRT16, KRT17, KRT2, KRT3, KRT5, KRT77, KRT78, KRT80, KRT9, LACTB2, LAMA1, LAMA2, LAMA4, LAMA5, LAMB1, LAMB2, LAMC1, LAMP1, LAMP2, LAP3, LASP1, LDHA, LDHB, LDLR, LGALS1, LGALS3, LGALS3BP, LGALS7, LGMN, LIF, LIPA, LMAN2, LMNA, LOX, LOXL1, LOXL2, LOXL3, LRP1, LRRC15, LSAMP, LTA4H, LTBP1, LTBP2, LTF, LUM, LXN, LYZ, MAMDC2, MAN1A1, MAN2A1, MAN2B1, MAN2B2, MANBA, MANF, MAP1B, MAP4, MARCKS, MASP1, MCFD2, MDH1, MDH2, MDK, MEGF6, MEGF8, MELTF, MET, METRNL, MFAP2, MFAP4, MFAP5, MFGE8, MGAT2, MIF, MINPP1, MMP1, MMP10, MMP13, MMP14, MMP2, MMP3, MRC2, MSN, MTAP, MTPN, MVP, MXRA5, MXRA8, MYDGF, MYH9, MYL6, MYOC, MYOF, NAGA, NAGLU, NAMPT, NAXE, NBL1, NCCRP1, NECTIN2, NEGR1, NENF, NEO1, NEU1, NFASC, NHLRC3, NIBAN2, NID1, NID2, NIPSNAP3A, NPC2, NPEPPS, NPR3, NPTX1, NQO2, NRP1, NRP2, NT5E, NTM, NUCB1, NUCB2, NUDT1, NUDT5, NUTF2, OAF, OGN, OLFML1, OLFML2A, OLFML2B, OLFML3, OTUB1, P3H1, P4HB, PAM, PAMR1, PAPPA, PARK7, PCBP1, PCDH18, PCDHGA12, PCDHGC3, PCMT1, PCOLCE, PCOLCE2, PCSK9, PDCD6IP, PDGFD, PDGFRA, PDGFRB, PDGFRL, PDIA3, PDLIM5, PEA15, PEBP1, PENK, PEPD, PFN1, PGAM1, PGK1, PGLS, PGLYRP2, PGM1, PGM2, PI16, PI3, PIK3IP1, PIP, PKM, PLA2G15, PLAU, PLBD1, PLBD2, PLEC, PLEKHA5, PLIN3, PLOD1, PLOD2, PLOD3, PLS3, PLTP, PLXDC2, PLXNB2, PNP, PODN, POFUT4, POSTN, PPIA, PPIB, PPIC, PPP3R1, PRCP, PRDX1, PRDX2, PRDX3, PRDX4, PRDX6, PRELP, PRG4, PRKCSH, PRNP, PROCR, PROS1, PRSS23, PRSS3, PSAP, PSAT1, PSG5, PSMA1, PSMA2, PSMA4, PSMA5, PSMA6, PSMA7, PSMB1, PSMB2, PSMB3, PSMB5, PSMB6, PSMB7, PSME1, PSME2, PTGDS, PTGFRN, PTGR1, PTK7, PTPA, PTPRG, PTPRK, PTPRS, PTX3, PUDP, PXDN, QDPR, QPCT, QSOX1, RAB7A, RAD23B, RAN, RARRES1, RARRES2, RBBP9, RBM3, RBP4, RCN1, RCN3, RDX, RECK, RGMB, RNASE4, RNASET2, RNH1, RNPEP, ROBO1, RPL10A, RPL30, RPS11, RPS16, RPS3, RPS4X, RPSA, RSU1, S100A10, S100A11, S100A13, S100A14, S100A16, S100A4, S100A6, S100A7, S100A8, S100A9, SAA2-SAA4, SAA4, SBSN, SCPEP1, SCRG1, SDC4, SDCBP, SDF4, SEC13, SEC23A, SELENBP1, SELENOP, SEMA3C, SEMA5A, SEMA7A, SERPINA1, SERPINA3, SERPINA4, SERPINA5, SERPINB1, SERPINB12, SERPINB2, SERPINB3, SERPINB6, SERPINC1, SERPINE1, SERPINE2, SERPINF1, SERPINF2, SERPING1, SERPINH1, SERPINI1, SFRP4, SGCE, SGSH, SH3BGRL, SH3BGRL3, SHBG, SIAE, SLC38A10, SLC3A2, SLIT3, SMOC1, SMOC2, SMPD1, SNED1, SOD1, SOD2, SOD3, SPARC, SPOCK1, SPON2, SPTAN1, SPTBN1, SRGN, SRPX2, SSC5D, STC1, STC2, STMN1, SULF1, SUMF1, SUMF2, SUSD5, SVEP1, TAGLN, TAGLN2, TALDO1, TBCA, TCN2, TF, TFPI2, TFRC, TGFBI, TGFBR3, TGM1, TGM3, TGOLN2, THBS1, THBS2, THBS3, THY1, TIMP1, TIMP2, TIMP3, TKT, TLN1, TNC, TNF, TNFAIP6, TNFRSF11B, TNFSF15, TNXB, TP53I3, TPD52L2, TPI1, TPM2, TPM4, TPP1, TPT1, TSLP, TSN, TUBB, TWF2, TWSG1, TXN, TXN2, TXNDC17, TXNDC5, TXNL1, TXNRD1, UBE2I, UBE2L3, UCHL1, UCHL3, UGDH, UGP2, VASN, VAT1, VCAM1, VCAN, VCL, VCP, VEGFC, VIM, VIT, VPS13B, VPS26A, WARS1, WDR1, XPNPEP1, XYLT1, YBX1, YWHAB, YWHAE, YWHAG, YWHAH, YWHAQ, YWHAZ, ZYX
